Paper: PMC11821399
Source: Rummagene, which extracts columns of genes from supplementary tables. Genes are given as human symbols even where the study used another organism, and not in the table's order.

Column: mmc1.docx-1-Gene_name
Genes (8): ABCG5 ABCG8 GPBAR1 LDLR NR1H4 NR1I2 SCARB1 VDR
